Gene lists read by software from the paper's tables and supplementary files (Rummagene). Names were converted to human gene symbols, whatever the organism studied; row order is not kept.

Genes (5): CEP128, GTF2A1, SEL1L, STON2, TSHR
Column: pgen.1002759.s005.xlsx-Table_S5-Table_S5_Candidate_gene_sequencing_primers
Caption: was performed using samples from two affected dogs and two obligate disease carriers. Primers (**Table S5**)  Candidate gene sequencing primers.(XLSX)  Click here for additional data file

Genes (13): APTX, ATCAY, ATM, CACNA1A, ITPR1, MRE11, POLG, PRKCG, SACS, SETX, SIL1, SPTBN2, SYNE1
Column: pgen.1002759.s004.xlsx-Table_S4-Unnamed_1
Caption: were identified from the CanFam2.0 annotation using the BLAT search tool [94]. Microsatellite primers (**Table S4**)  Microsatellite marker primers.(XLSX)  Click here for additional data file

Genes (13): ATF6, CEP128, DDIT3, DNAJB11, DNAJC3, EDEM1, GAPDH, HERPUD1, HSPA5, SEL1L, STON2, SYVN1, YWHAZ
Column: pgen.1002759.s006.xlsx-Table_S6-Table_S6_Primers_for_quantitative_PCR
Caption: SEL1L mRNA sequencing primers (Table S5) and all qPCR primers (**Table S6**)  Primers for quantitative PCR.(XLSX)  Click here for additional data file

Paper: PMC3375262
